Paper: PMC5898063
Gene lists read by software from the paper's tables and supplementary files (Rummagene). Names were converted to human gene symbols, whatever the organism studied; row order is not kept.

Column: 13287_2018_Article_844.nxml--Hematopoietic_markers
Caption: manually separated from the amnion and washed intensively with phosphate-buffered saline (PBS; pH 7.4); **1**  Antibodies used in this studyCD14CD19CD40CD45CD80CD83CD86HLA-DR
Genes (7): CD40, CD19, CD86, CD80, PTPRC, CD14, CD83
